Paper: PMC8255542
Source: Rummagene, which extracts columns of genes from supplementary tables. Genes are given as human symbols even where the study used another organism, and not in the table's order.

Column: 00127-2021.nxml--Gene
Caption: at age 18 years showed significant association with gene expression at age 26 years (**table 4**)  Association of DNA methylation (DNA-M) with gene expression in the Isle of Wight birth cohort (IOWBC)p-valueANKRD9HINFPNRN1DNAJB6C16orf87SSH3SCDTGFBR3ZGPATPPP2R1BAGAP1WNT10AMSH6HORMAD1GMIPTRIM41
Genes (8): ANKRD9 DNAJB6 EFNA2 HDIP1 HINFP NRN1 WNT10A ZNF727

Column: 00127-2021.nxml--Gene_name
Genes (16): AGAP1 ANKRD9 DNAJB6 GMIP HDIP1 HINFP HORMAD1 MSH6 NRN1 PPP2R1B SCD SSH3 TGFBR3 TRIM41 WNT10A ZGPAT
